Paper: PMC11995001
Source: Rummagene, which extracts columns of genes from supplementary tables. Genes are given as human symbols even where the study used another organism, and not in the table's order.

Column: ccr-24-2785_supplementary_data_1_suppds1.xlsx-Supplemental_Table_3-Gene
Genes (150): SLX4, MSLN, MUC4, PAOX, OR51I2, ZNF747, FLNB, ZNF521, PDE5A, CUL7, MFSD6, BBS10, IGDCC3, PIWIL3, SLC26A2, SRP68, TTN, AGMO, PCM1, ARFGAP1, LAX1, SMOC1, HRNR, SOS2, MAN1A2, ICA1L, VPS16, ADGRV1, FCGR2A, CHTF18, ARAP3, PCDHB9, DCP1B, DZANK1, DCLRE1B, LTBP1, FASTKD1, CABIN1, SPSB3, PCDHGC4, MPPE1, POLR1A, ERAP2, ZDHHC13, SEPHS2, SH3RF3, PROSER1, PHAX, NR3C1, ZC3H11A, VMO1, CYP26C1, HMCN1, GBP5, TGM3, CEBPZ, MYO5B, DDX59, VCAN, PTPRN2, VSTM1, IGSF22, TBL3, DROSHA, NUMB, BLTP3B, PATE1, PPP1R7, TANGO6, NKX6-3, ZNF415, ARLN, CBLL2, CLCA4, GK2, ESF1, KLHL38, PCDHGB5, PLCB1, TRAFD1, HERC6, ATP8B2, CR1L, PLA2G7, PSPH, TRIOBP, TCHP, SLC26A11, PNPLA5, NPC1L1, ADAMTS8, SLC15A5, CNGB1, PDE2A, FADS6, ASPM, LDHAL6B, LIG4, FCHSD2, KRT80, CGNL1, SLC6A18, ODAD3, PTGR3, CYB5A, MPO, ADAMTS9, OR51T1, TRAPPC12, BMAL1, PTPRG, SHANK3, RNF43, AKAP12, FER1L6, FIMP1, TANC1, PDZRN3, MRPL15, CCIN, WDR72, SYNE2, MKS1, GPRC5D, TBX19, PRRC2C, MECOM, KRT18, FMO2, CFAP65, OFD1, DCANP1, XRCC4, CCSER1, FLG, TM4SF5, TRIM65, HEATR4, PRRX1, KRTAP5-4, ICE2, MLH3, RPS6KC1, OR4D2, USP53, ZDHHC14, MRPL9, RIBC2, GRAMD2B, ALOX12B
